Paper: PMC13754606
Source: Rummagene, which extracts columns of genes from supplementary tables. Genes are given as human symbols even where the study used another organism, and not in the table's order.

Column: 43587_2026_1257_MOESM9_ESM.xlsx-Fig_6a-Unnamed_7; 43587_2026_1257_MOESM9_ESM.xlsx-Fig_6b-Unnamed_7
Genes (25): CCL2, CCL27, CCL5, CCL7, CXCL10, CXCL9, HGF, IL10, IL13, IL15, IL17A, IL18, IL1RN, IL2, IL3, IL4, IL5, IL6, IL7, IL9, KITLG, LIF, MIF, TNFSF10, VEGFA
